Paper: PMC12775482
Source: Rummagene, which extracts columns of genes from supplementary tables. Genes are given as human symbols even where the study used another organism, and not in the table's order.

Column: 41467_2025_67226_MOESM1_ESM.pdf-2-Unnamed_0; 41467_2025_67226_MOESM5_ESM.pdf-14-Unnamed_0
Genes (18): MMP16, MMP11, MMP9, MMP14, MMP20, MMP17, MMP10, MMP13, MMP12, MMP15, MMP8, MMP3, MMP25, MMP2, MMP7, MMP19, MMP24, MMP1

Column: 41467_2025_67226_MOESM1_ESM.pdf-6-Protease
Genes (12): MMP10, MMP3, MMP7, MMP9, MMP17, MMP13, MMP1, MMP20, MMP12, MMP14, MMP2, MMP8

Column: 41467_2025_67226_MOESM5_ESM.pdf-9-Unnamed_0; 41467_2025_67226_MOESM5_ESM.pdf-10-Unnamed_0
Genes (7): MMP7, MMP14, MMP1, MMP9, MMP8, MMP2, MMP3

Column: 41467_2025_67226_MOESM5_ESM.pdf-12-Table_R2_Comparison_of_ensemble-averaged_MAE_scores_from_the_CleaveNet_Transformer
Genes (7): MMP3, MMP8, MMP7, MMP9, MMP1, MMP2, MMP10

Column: 41467_2025_67226_MOESM5_ESM.pdf-13-MMP11
Genes (10): MMP13, MMP14, MMP25, MMP16, MMP20, MMP17, MMP15, MMP24, MMP12, MMP19

Column: 41467_2025_67226_MOESM6_ESM.xlsx-Figure_4-C-mmp
Genes (17): MMP20, MMP17, MMP8, MMP12, MMP25, MMP14, MMP16, MMP11, MMP24, MMP13, MMP9, MMP15, MMP10, MMP7, MMP2, MMP3, MMP1
